Paper: PMC12491539
Gene lists read by software from the paper's tables and supplementary files (Rummagene). Names were converted to human gene symbols, whatever the organism studied; row order is not kept.

Column: 41467_2025_63842_MOESM6_ESM.xlsx-Sheet1-Unnamed_3
Genes (39): ADH1B ADH1C ADH7 ALDH2 ANKLE1 ARFRP1 ATP1B2 BRAP BRCA2 CDKN2A CLPTM1L COL11A2 ECSCR FGF7 GDF7 HLA-DQA1 HLA-DRB1 HLA-G IGSF9B KRT23 LTA LTF MAPK1 MDM4 MICA MICB OPCML PIK3C2B SASH1 STING1 STXBP6 TENM4 TERT TMEM116 TP53 TRIM10 TRIM15 VDR ZGPAT

Column: 41467_2025_63842_MOESM10_ESM.xlsx-Sheet1-Unnamed_3
Genes (47): ABHD8 ACAD10 ADH1B ADH1C ADH4 ADH7 ALDH2 ATP1B2 BABAM1 BRCA2 CCR1 CCR3 CHRNB1 CLPTM1L CTNNA1 DNAJC18 ERP29 FGF7 GALK2 GTPBP3 LIME1 LRRN2 LTF MAPKAPK5 MDM4 N4BP2L2 NAA25 NR2F6 OCEL1 PHETA1 PIK3C2B PLVAP PROB1 PTPN11 SCAP SH2B3 SLC2A4RG SPATA24 STING1 TERT TMEM116 TNFSF12 TP53 UCKL1 ZBTB4 ZGPAT ZNF641
